Paper: PMC13181277
Gene lists read by software from the paper's tables and supplementary files (Rummagene). Names were converted to human gene symbols, whatever the organism studied; row order is not kept.

Column: DataSheet2.xlsx-Subgroup-Oxidative_stress_2
Genes (199): CFB, ANGPTL3, TGFB2, ALDH2, KYNU, ESR1, CDO1, ABCD2, MTHFD1, SMOX, CD36, SAR1B, ENTPD5, PTGDS, SLC1A5, G6PC1, PROS1, AQP9, HPRT1, ITIH4, AKR1C2, GSTM4, UPB1, CAT, BCAT1, FAS, ENPEP, UPP1, SLC12A4, GCH1, NQO1, LONP1, PAPSS2, PGD, FMO1, ARG1, PPARD, MBL2, DHRS7, FAH, TKFC, HGFAC, CSAD, SSR3, AP4B1, VNN1, GAD1, HMOX1, CYP17A1, SLC35D1, FBLN1, PLG, ARG2, HSD11B1, MT2A, UGDH, CRP, CYP1A2, CYP4F2, CYB5A, SLC35B1, IGF1, JUP, AKR1C3, CYP2S1, PTGR1, ARPP19, HES6, XDH, AOX1, DCXR, GCKR, ALDH3A1, ADH7, NFS1, CA2, PTS, CYP27A1, MCCC2, NINJ1, FMO3, RBP4, ID2, TDO2, CYP1A1, SERPINE1, PTGES3, ETFDH, BCAR1, SLC6A6, SPINT2, PYCR1, CASP6, VTN, SERTAD1, COMT, LEAP2, ASL, SERPINA6, SLC46A3, DHRS1, GABARAPL1, CBR1, NMT1, EPHA2, GCLC, PSMB10, ATP2A2, PMM1, F11, TAT, GSS, CDA, PDK4, CYP2C18, FABP1, GART, SHMT2, PINK1, TMEM176B, MAN1A1, TMEM97, ABCC3, PGRMC1, ACSM1, LCAT, GSTO1, CCL25, ETS2, CYP2E1, GCNT2, AHCY, HRG, MAOA, ACP2, CES1, CROT, BPHL, ACP1, ADH1C, APOE, GSR, NPC1, TTPA, IL1R1, IRF8, ADH5, CYP2J2, ACOX2, FBP1, RETSAT, SLC6A12, TPST1, ACOX1, BLVRB, HACL1, DDAH2, PC, MPP2, PDLIM5, IGFBP4, CYP26A1, GNMT, IDH1, ITIH1, DDT, RAP1GAP, NDRG2, HNF4A, ECH1, SLC22A1, CNDP2, ALAS1, REG1A, ACOX3, TMBIM6, POR, DHPS, LPIN2, TYR, ABCC2, DDC, HSD17B2, FETUB, CYFIP2, ABHD6, TNFRSF1A, KARS1, GSTA3, ATOH8, ALDH9A1, F10, PEMT, IGFBP1, EPHX1, ELOVL5, GSTT2, PTGES, ACO2

Column: DataSheet2.xlsx-MACRO-Endocytosis
Genes (49): PAK1, SNX1, PICALM, CAV3, VPS28, DNM2, CYBB, SNX2, ARF6, AP2B1, EPS15L1, EHD1, CLTA, PKN1, AP2M1, EPS15, FCHO1, CAV1, FLT1, CAVIN2, SH3GL1, CAVIN3, CDC42, SYNJ2, RAB9A, FCHO2, RAC2, DNM3, CHMP4A, EGFR, CLTC, EHD3, AP2A1, ITGAM, AP2A2, CLTB, DNM1, VPS25, SLC2A1, SH3GL2, SNX27, CAVIN1, TSG101, RAC1, RAB4A, SYNJ1, RAB5A, RAB35, CAV2
